Paper: PMC3917714
Source: Rummagene, which extracts columns of genes from supplementary tables. Genes are given as human symbols even where the study used another organism, and not in the table's order.

Column: v1.xml-Table_2-Gene_symbol
Genes (16): ARHGEF4 BTBD16 HTRA4 KRT81 LEP LHB LTF MGST1 MUCL1 OPRK1 PAPPA2 SLAMF1 SLC14A2 TMEM63B TREM1 WFDC10B

Column: v1.xml-Table_4-Gene_symbol
Genes (16): ARHGEF4 BHLHE40 CEBPA DNAH11 GREM2 HTRA4 KRT81 LEP LHB NPAS3 PAPPA2 PRSS36 SIGLEC6 SLC16A6 SPPL2B TREM1
